Paper: PMC8630647
Gene lists read by software from the paper's tables and supplementary files (Rummagene). Names were converted to human gene symbols, whatever the organism studied; row order is not kept.

Column: fmolb-08-737912.nxml--Gene_name
Caption: phenotype has been reported for KRAS and FGFR1 knock-in and knock-out mouse models, respectively (**Table 3**)  Potential regulators of the ivF networkMAPKAP1IGF1KRASEGFCYP19A1VEGFAFGF2TGFB1FGFR1AKT1INSMLST8
Genes (12): MLST8 AKT1 INS FGF2 TGFB1 VEGFA EGF KRAS CYP19A1 MAPKAP1 FGFR1 IGF1
